Paper: PMC9964052
Source: Rummagene, which extracts columns of genes from supplementary tables. Genes are given as human symbols even where the study used another organism, and not in the table's order.

Column: ijerph-20-03762.nxml--Official
Caption: expressed and secreted [RANTES] and their functions in the decidualization process are summarized in **Table 4**  The key molecules associated with inflammation and their functions in adenomyosis. The biological function of each gene is listed in Supplementary Table S3IL6, IL8NFKB1IL22PTGS2CCL5
Genes (14): STIP1, CXCL1, CDH1, F3, ANXA2, CAV1, CEBPB, NDUFA13, HIF1A, SLIT2, IL10, KISS1, VEGFA, CSF2
